Paper: PMC12105836
Gene lists read by software from the paper's tables and supplementary files (Rummagene). Names were converted to human gene symbols, whatever the organism studied; row order is not kept.

Column: Supplementary_material-Suppl.2-s2.xlsx-Sheet1-Supplementary_Table_S2_Marker_gene_list
Genes (53): AK3, APOL1, APOL2, APOL3, APOL6, ATF3, BCL2A1, BIRC3, CCL15, CCL19, CCL20, CCL5, CCR7, CHI3L2, CXCL10, CXCL11, CXCL9, EDN1, FAS, GADD45G, HESX1, HSD11B1, IDO1, IGFBP4, IL12B, IL15, IL15RA, IL2RA, IL6, IL7R, INHBA, IRF1, IRF7, NAMPT, OAS2, OASL, PDGFA, PFKFB3, PFKP, PLA1A, PSMA2, PSMB9, PSME2, PTX3, SLC2A6, SLC31A2, SLC7A5, SLCO5A1, SPHK1, TNF, TNFSF10, VCAN, XAF1

Column: Supplementary_material-Suppl.2-s2.xlsx-Sheet1-Unnamed_1
Genes (41): ADK, ALOX15, CA2, CCL13, CCL18, CCL23, CD302, CD36, CERK, CHN2, CLEC7A, CTSC, CXCR4, EGR2, FGL2, FN1, GAS7, HEXB, HNMT, HRH1, HS3ST1, HS3ST2, IGF1, LIPA, LPAR6, LTA4H, MAF, MRC1, MS4A4A, MS4A6A, MSR1, P2RY13, P2RY14, SELENOP, SLC38A6, SLC4A7, SLCO2B1, TGFBI, TGFBR2, TLR5, TPST2

Column: Supplementary_material-Suppl.2-s2.xlsx-Sheet1-Unnamed_2
Genes (183): ABI3BP, AEBP1, AGRN, ASPN, BGN, BMPER, CCN1, CCN2, CCN5, CHADL, CILP, CILP2, COL10A1, COL11A1, COL11A2, COL12A1, COL13A1, COL14A1, COL15A1, COL16A1, COL17A1, COL18A1, COL19A1, COL1A1, COL1A2, COL20A1, COL21A1, COL22A1, COL23A1, COL24A1, COL25A1, COL26A1, COL27A1, COL28A1, COL2A1, COL3A1, COL4A1, COL4A2, COL4A3, COL4A4, COL4A5, COL4A6, COL5A1, COL5A2, COL5A3, COL6A1, COL6A2, COL6A3, COL6A5, COL6A6, COL7A1, COL8A1, COL8A2, COL9A1, COL9A2, COL9A3, COLQ, COMP, CRELD1, DCN, DMBT1, DPT, DSPP, ECM1, ECM2, EFEMP1, EFEMP2, ELN, EMID1, EMILIN1, EMILIN2, EMILIN3, FBLN1, FBLN2, FBLN5, FBLN7, FBN1, FBN2, FBN3, FGA, FGB, FGG, FGL1, FGL2, FMOD, FN1, FNDC1, FNDC8, FRAS1, GAS6, GLDN, HAPLN1, HMCN1, HMCN2, HSPG2, IGFALS, IGFBP3, IGFBP4, IGFBP5, IGFBP7, IMPG1, INTS14, LAMA1, LAMA2, LAMA3, LAMA4, LAMA5, LAMB1, LAMB2, LAMB3, LAMB4, LAMC1, LAMC2, LAMC3, LGI1, LGI4, LTBP1, LTBP2, LTBP3, LTBP4, LUM, MATN2, MEPE, MFAP1, MFAP2, MFAP3, MFAP4, MFAP5, MFGE8, MGP, MMRN1, MMRN2, MXRA5, NID1, NID2, NPNT, NTN3, NTN4, OGN, OPTC, OTOG, PAPLN, PCOLCE, PODN, POSTN, PRELP, PRG2, PRG3, PRG4, PXDN, PXDNL, RELN, SBSPON, SNED1, SPARC, SPARCL1, SPON1, SPON2, SPP1, SRPX, SRPX2, SVEP1, TGFBI, THBS1, THBS2, THBS3, THSD4, TINAG, TINAGL1, TNC, TNFAIP6, TNN, TNR, TNXB, TSKU, VCAN, VTN, VWA1, VWA5A, VWA5B1, VWCE, VWDE, VWF

Column: Supplementary_material-Suppl.2-s2.xlsx-Sheet1-Unnamed_3
Genes (44): COL10A1, COL11A1, COL11A2, COL12A1, COL13A1, COL14A1, COL15A1, COL16A1, COL17A1, COL18A1, COL19A1, COL1A1, COL1A2, COL20A1, COL21A1, COL22A1, COL23A1, COL24A1, COL25A1, COL26A1, COL27A1, COL28A1, COL2A1, COL3A1, COL4A1, COL4A2, COL4A3, COL4A4, COL4A5, COL4A6, COL5A1, COL5A2, COL5A3, COL6A1, COL6A2, COL6A3, COL6A5, COL6A6, COL7A1, COL8A1, COL8A2, COL9A1, COL9A2, COL9A3

Column: Supplementary_material-Suppl.3-s3.xlsx-Sheet1-Supplementary_Table_S3_The_differential_expression_gene_analysis_between_ADPKD_MNPs_and_normal_MNPs
Genes (997): A2M, ABCA1, ABI1, ABL2, ABR, ABRACL, ABTB2, ACER3, ACSL1, ACSL3, ACTB, ADAM17, ADAM9, ADGRE5, ADK, AFF1, AFF3, AFF4, AGAP3, AGO2, AGO3, AGPAT4, AHI1, AHR, AIF1, AKAP13, ALCAM, ALDOB, AMPD3, ANKH, ANKHD1, ANKRD11, ANKRD12, ANKRD17, ANKRD28, ANTXR2, AP1S2, AP2S1, AP3B1, APRT, AREG, ARFGAP3, ARHGAP10, ARHGAP15, ARHGAP18, ARHGAP24, ARHGAP26, ARHGAP31, ARHGAP6, ARID1B, ARID2, ARID4B, ARID5B, ARIH1, ARL15, ARL4C, ARL6IP4, ARL8B, ARLN, ARPC3, ARPC5, ASAP1, ASGR1, ASH1L, ATF3, ATF6, ATG7, ATOX1, ATP13A3, ATP1B3, ATP2A2, ATP2B1, ATP2C1, ATP5F1D, ATP5F1E, ATP5IF1, ATP5MC1, ATP5MC2, ATP5MC3, ATP5ME, ATP5MF, ATP5MG, ATP5MJ, ATP5MK, ATP5PD, ATP5PF, ATP5PO, ATP6V0C, ATP6V1G1, ATP8B4, ATXN1, AURKAIP1, AUTS2, AXL, B2M, B3GNT5, B4GALT1, B4GALT5, BABAM2, BACH1, BAG3, BANP, BASP1, BAZ1A, BCAR3, BCAS3, BCAT1, BCL2, BCL2A1, BIRC6, BLOC1S1, BNC2, BORCS5, BRAF, BRK1, BTAF1, BTBD7, BTBD9, BTF3, C19orf53, C1QA, C1QB, C1QC, C5AR1, C9orf72, CALM2, CAMK1D, CARD16, CBLB, CCDC138, CCL20, CCL3, CCL3L1, CCL4, CCL4L2, CCNH, CCSER1, CD109, CD163, CD37, CD44, CD48, CD52, CD58, CD81, CD83, CDK14, CDKAL1, CDKN1A, CELF2, CEMIP2, CEP170, CERS6, CERT1, CFAP161, CFD, CFL1, CFLAR, CFP, CHCHD10, CHCHD2, CHD1, CHD2, CHKA, CHST11, CHSY1, CIAO2B, CLASP2, CLIC4, CLIP2, CMIP, CMSS1, COLEC12, COMMD6, COP1, COPS9, CORO1A, COTL1, COX14, COX17, COX4I1, COX5B, COX6A1, COX6B1, COX6C, COX7A2, COX7B, COX7C, COX8A, COXFA4, CPEB4, CPM, CPQ, CRADD, CREB5, CREBBP, CREM, CRY1, CRYAB, CSF2RA, CSGALNACT2, CSNK1A1, CSRNP1, CSTA, CTNNB1, CTSB, CTSS, CUX1, CXCL14, CXCL2, CXCL3, CXCL8, CYB5A, CYB5D1, CYBA, CYRIA, CYTH1, DAPK1, DCXR, DDT, DENND10, DENND1A, DENND4A, DENND5A, DIAPH2, DISC1, DNAJA1, DNAJA4, DNAJB1, DNAJB6, DNM2, DNMBP, DOCK10, DOCK2, DOCK4, DOT1L, DPYD, DRAP1, DSE, DTNA, DTNB, DUSP2, DYNC1H1, DYRK1A, ECHS1, EDF1, EEF1D, EEF1G, EEIG2, EGR1, EIF2AK3, EIF3E, EIF3K, EIF4A1, EIF4A3, EIF4E, EIF4G3, EIF5, ELF1, ELF2, ELL2, ELMO1, ELOB, ELOVL5, EMILIN2, EMP1, EMP3, ENSA, ENY2, EPB41L2, EPB41L3, ERBIN, ERC1, EREG, ERH, ERN1, ERO1B, ESYT2, ETF1, ETS2, ETV3, ETV6, EXOC4, EXT1, EZH2, EZR, F13A1, FAF1, FAM107B, FAU, FBXO11, FBXO34, FBXW7, FCER1G, FCGR2A, FCHSD2, FCN1, FER, FGD4, FHIT, FILIP1L, FKBP1A, FKBP2, FKBP5, FLOT1, FLT1, FMN1, FMNL2, FNBP1, FNDC3A, FNDC3B, FNIP1, FNIP2, FOLR2, FOSB, FOSL1, FOSL2, FOXK2, FOXN3, FOXO1, FOXO3, FOXP1, FPR3, FRMD4A, FRMD4B, FTL, FXYD2, FYN, GAB2, GABARAP, GADD45B, GAPDH, GAS2L3, GAS7, GATAD2A, GATM, GBE1, GBF1, GCA, GIMAP4, GK, GLA, GLS, GMFG, GNA12, GNA13, GNAQ, GNAS, GNB1, GPAT3, GPBP1, GPCPD1, GPR132, GPR137B, GPR183, GPSM3, GPX3, GPX4, GRB2, GSAP, GSTK1, GSTP1, GTF2B, H3-3A, HBEGF, HDAC9, HERPUD1, HIF1A, HIGD2A, HINT1, HIP1, HIVEP1, HIVEP2, HLA-DPA1, HLA-DQA1, HLA-DRB1, HLA-DRB5, HNRNPC, HOMER1, HSBP1, HSP90AA1, HSP90AB1, HSPA1A, HSPA5, HSPA9, HSPH1, ICAM1, IER3, IFITM2, IFITM3, IFNGR2, IL10, IL1A, IL1B, IL1R2, IL1RAP, IL32, IL4R, IL6R, IL6ST, IMMP2L, INSIG1, INTS6, IPO7, IQGAP2, IRAK2, IRAK3, IRS2, ISCU, ITGA5, ITGAV, ITGAX, ITPR1, ITPR2, ITSN1, IVNS1ABP, JAK1, JARID2, JAZF1, JDP2, JMJD1C, JUN, JUND, KANSL1L, KDM6A, KDM6B, KIF13B, KIF1B, KLF6, KLHL6, KMO, KMT2C, KMT2E, KPNA4, KYNU, LAMTOR2, LAMTOR4, LAMTOR5, LARP4B, LCP2, LDHB, LDLRAD4, LGALS1, LGALS2, LGMN, LHFPL2, LILRA5, LIMD2, LIMS1, LITAF, LMNA, LONRF3, LPP, LPXN, LRMDA, LRRC23, LRRC25, LSM6, LSM8, LSP1, LST1, LY6E, LYN, MACF1, MAFF, MALT1, MAML2, MAML3, MAMLD1, MAN1A1, MAN2B1, MANBA, MAP2K1, MAP2K3, MAP3K8, MAP4K3, MAP4K4, MAPK6, MAPK8, MAPKAPK2, MB21D2, MBNL1, MBP, MCF2L2, MCL1, MCTP1, ME1, MECP2, MED13, MED13L, MEF2A, MEIKIN, METRNL, MGAT1, MGAT5, MGP, MGST1, MICOS10, MICOS13, MIDN, MIOX, MITF, MKLN1, MMP19, MNDA, MOB3B, MRC1, MRPL23, MRPL52, MRPL57, MRPS21, MRTFA, MSR1, MT-ATP8, MT-ND3, MT1F, MT1G, MT1H, MXD1, MYL12A, MYL12B, MYL6, MYLIP, MYO1E, MYO9B, NACA, NAMPT, NCOA3, NCOR2, NDUFA1, NDUFA11, NDUFA2, NDUFA3, NDUFB1, NDUFB11, NDUFB2, NDUFB3, NDUFB4, NDUFB7, NDUFB9, NDUFC1, NDUFS5, NDUFS6, NEDD8, NEDD9, NETO2, NFAT5, NFATC1, NFE2L2, NFIL3, NFKB1, NFKBIA, NFKBID, NFKBIZ, NIBAN1, NICOL1, NIPBL, NLRP3, NME2, NOP10, NPC2, NPHS1, NR3C1, NR4A1, NR4A2, NR4A3, NRIP1, NRIP3, NRP1, NRP2, NSMCE2, NT5C2, NUFIP2, NUMB, NUP214, NUP98, OAZ1, OGFRL1, OLR1, OSBPL8, OST4, OXSR1, PABPC4, PACSIN2, PAFAH1B1, PALM2AKAP2, PAPSS2, PBX3, PDE3B, PDE4A, PDE4B, PDE4D, PDE4DIP, PDE7A, PDE8A, PDGFB, PDZK1IP1, PEAK1, PELI1, PER1, PFDN5, PFKFB3, PFN1, PHACTR1, PHF20, PHLDA1, PHLPP1, PICALM, PID1, PIK3R1, PIK3R5, PIM3, PITPNA, PITPNB, PITPNC1, PLAAT4, PLAC8, PLAU, PLAUR, PLCB1, PLEK, PLEKHG2, PLEKHM2, PLIN2, PLK3, PLTP, PLXDC2, PMAIP1, PNPLA8, POLE4, POLR2L, PPARD, PPARG, PPDPF, PPP1R15A, PPP3CA, PPP3R1, PPP6R3, PRDM1, PRDX5, PRELID1, PRKCA, PRKCE, PRKCH, PRPSAP1, PRR13, PSD3, PSEN1, PSMA4, PSMB3, PSMB9, PSME1, PSME2, PSME4, PTGS2, PTPN1, PTPN12, PTPRJ, PYCARD, QKI, RAB1A, RAB20, RAB31, RAB7A, RAB8B, RABGAP1L, RABGEF1, RACK1, RAD51B, RALA, RALGAPA1, RANBP2, RAPGEF1, RAPGEF2, RAPGEF6, RAPH1, RASAL2, RASGEF1B, RASGRP3, RB1, RBBP8, RBKS, RBM47, RBPJ, RBX1, RCAN1, RCOR1, REL, RELB, RERE, REV3L, RFTN1, RFX2, RGCC, RGS1, RHOC, RHOH, RHOQ, RILPL2, RIPK1, RIPK2, RLF, RNASE1, RNASEK, RNF144B, RNF181, ROMO1, RPL10, RPL10A, RPL11, RPL12, RPL13, RPL13A, RPL14, RPL15, RPL17, RPL18A, RPL19, RPL21, RPL22, RPL23, RPL23A, RPL24, RPL26, RPL27, RPL27A, RPL28, RPL29, RPL3, RPL31, RPL32, RPL34, RPL35, RPL35A, RPL36, RPL36AL, RPL37A, RPL38, RPL39, RPL4, RPL41, RPL6, RPL7, RPL8, RPL9, RPLP1, RPLP2, RPS10, RPS11, RPS12, RPS13, RPS14, RPS15, RPS15A, RPS16, RPS18, RPS19, RPS2, RPS20, RPS23, RPS25, RPS27, RPS27A, RPS27L, RPS28, RPS29, RPS3, RPS3A, RPS4Y1, RPS5, RPS6, RPS6KA3, RPS7, RPS8, RPS9, RRAD, RSL24D1, RTN4, RUNX1, RYBP, S100A11, S100A12, S100A4, S100A6, S100A8, S100A9, SAMSN1, SARNP, SAV1, SBF2, SDCCAG8, SEC61G, SELENOH, SELENOP, SEMA4A, SEPTIN6, SEPTIN7, SEPTIN9, SERF2, SERINC5, SERP1, SERPINA1, SERPINB9, SERTAD1, SESTD1, SF3B5, SFMBT2, SFPQ, SGK1, SGMS1, SH2B3, SH3BGRL3, SH3BP5, SIK2, SIK3, SIPA1L1, SKI, SKIL, SLC11A2, SLC16A10, SLC1A3, SLC25A13, SLC25A6, SLC2A3, SLC39A11, SLC39A8, SLC45A4, SLC4A7, SLC7A11, SLC7A5, SLC8A1, SLC9A9, SLCO2B1, SLCO3A1, SLIRP, SMAD3, SMCHD1, SMDT1, SMIM26, SMURF2, SMYD3, SND1, SNRPD2, SNRPE, SNRPG, SNX29, SNX8, SNX9, SOD1, SOD2, SPAG9, SPDYA, SPI1, SPIDR, SPRED1, SPRED2, SQSTM1, SRGAP1, SRGAP2, SRP14, SSBP2, ST3GAL6, ST6GALNAC3, STAB1, STAG1, STARD13, STAT3, STAT4, STK10, STK3, STK40, STX11, STXBP2, SUCLG1, SUMO2, SUPT4H1, SUSD6, SYAP1, SYTL3, TAB2, TAMALIN, TANC2, TANK, TAOK3, TBC1D22A, TBC1D5, TCF12, TCF4, TET2, TEX14, TFEC, TFRC, TGFB1, THBD, THBS1, TIMM13, TIMM8B, TIMP1, TIPARP, TKT, TLR2, TMA7, TMEM167A, TMEM256, TMEM258, TMSB10, TMSB4X, TNF, TNFAIP3, TNFAIP8, TNFRSF10B, TNFSF10, TNS3, TOM1, TOMM7, TOP1, TP53BP2, TPRG1, TRAF1, TRAF3, TRAK1, TRAPPC1, TRAPPC9, TRIO, TRMT112, TRPS1, TSC22D2, TSPO, TSPYL2, TUBA1C, TUBB4B, TUT7, TXNIP, TXNRD1, TYROBP, UBA52, UBAC2, UBAP1, UBASH3B, UBE2E1, UBE2E2, UBE2H, UBE2S, UBL3, UBL5, UBTD2, UQCR10, UQCR11, UQCRB, UQCRH, UQCRQ, USP12, USP32, USP34, USP36, USP53, USP9X, UST, UVRAG, VAMP5, VAMP8, VCAN, VEGFA, VIM, VOPP1, VPS13B, VPS37B, VSIG4, VSIR, VTI1A, WAC, WDR83OS, WNK1, WTAP, WWOX, XYLT1, YME1L1, ZBTB1, ZBTB20, ZC3H12C, ZC3HAV1, ZEB2, ZFAND3, ZFAND5, ZFC3H1, ZFHX3, ZFYVE16, ZHX2, ZMIZ1, ZMYM2, ZNF267, ZNF331, ZNF438, ZNF644, ZNF710, ZNHIT1, ZSWIM6
